Paper: PMC9417126
Gene lists read by software from the paper's tables and supplementary files (Rummagene). Names were converted to human gene symbols, whatever the organism studied; row order is not kept.

Column: jiab048_suppl_supplementary_data.docx-0-Acute_Scr_vs_Healthy
Caption: For further details including the study protocol, refer to the original publication [23] and **Supplementary Figure 1**  Click here for additional data file
Genes (24): CCL20, CCL23, CCL3, CCL4, CD274, CDCP1, CSF1, CXCL10, CXCL11, CXCL9, GDNF, HGF, IL10, IL10RB, IL12B, IL18, KITLG, LIFR, SIRT2, SLAMF1, TGFA, TNFRSF11B, TNFRSF9, TNFSF10

Column: jiab048_suppl_supplementary_data.docx-0-Acute_Scr_vs_Healthy_2
Caption: For further details including the study protocol, refer to the original publication [23] and **Supplementary Figure 1**  Click here for additional data file
Genes (6): CCL11, CCL2, CCL7, CXCL5, DNER, OSM

Column: jiab048_suppl_supplementary_data.docx-0-Acute_Scr_vs_Healthy_3
Caption: For further details including the study protocol, refer to the original publication [23] and **Supplementary Figure 1**  Click here for additional data file
Genes (5): CCL25, CCL8, CD244, NTF3, S100A12

Column: jiab048_suppl_supplementary_data.docx-0-Acute_Scr_vs_Healthy_4
Caption: For further details including the study protocol, refer to the original publication [23] and **Supplementary Figure 1**  Click here for additional data file
Genes (15): ADA, CCL13, CD40, CD5, CD6, CST5, CX3CL1, CXCL6, FGF19, FGF23, IL7, MMP10, TNFSF11, TNFSF12, TNFSF14

Column: jiab048_suppl_supplementary_data.docx-0-Chronic_Baseline_vs_Healthy
Caption: For further details including the study protocol, refer to the original publication [23] and **Supplementary Figure 1**  Click here for additional data file
Genes (18): CD244, CD40, CDCP1, CSF1, CXCL1, CXCL10, CXCL5, CXCL6, IL10, IL18, IL7, LIFR, OSM, S100A12, SIRT2, SLAMF1, TNFRSF9, TNFSF10

Column: jiab048_suppl_supplementary_data.docx-0-Chronic_Baseline_vs_Healthy_1
Caption: For further details including the study protocol, refer to the original publication [23] and **Supplementary Figure 1**  Click here for additional data file
Genes (5): CCL11, GDNF, HGF, IL10RB, IL6

Column: jiab048_suppl_supplementary_data.docx-0-Chronic_Baseline_vs_Healthy_2
Caption: For further details including the study protocol, refer to the original publication [23] and **Supplementary Figure 1**  Click here for additional data file
Genes (6): CCL2, CCL23, CXCL9, DNER, IL12B, TNFRSF11B

Column: jiab048_suppl_supplementary_data.docx-0-Chronic_Baseline_vs_Healthy_3
Caption: For further details including the study protocol, refer to the original publication [23] and **Supplementary Figure 1**  Click here for additional data file
Genes (10): CCL19, CCL20, CCL25, CCL3, CCL4, CD274, CX3CL1, LTA, MMP10, NTF3

Column: jiab048_suppl_supplementary_data.docx-0-Chronic_Baseline_vs_Healthy_4
Caption: For further details including the study protocol, refer to the original publication [23] and **Supplementary Figure 1**  Click here for additional data file
Genes (14): ADA, CCL13, CCL7, CCL8, CD5, CD6, CST5, CXCL11, FGF19, FGF23, KITLG, TNFSF11, TNFSF12, TNFSF14
